Source: Rummagene, which extracts columns of genes from supplementary tables. Genes are given as human symbols even where the study used another organism, and not in the table's order.

Genes (6): TRPV2, TRPV4, TRPA1, TRPV1, TRPM8, TRPV6
Column: ijms-23-04550.nxml--TRP_Channel
Caption: members of the TRP superfamily were shown to be expressed in the esophageal wall (**Table 1**)  Expression of different TRP channels in the esophageal wallTRPA1TRPM8TRPV1Esophageal keratinocytesTRPV2TRPV4TRPV6

Paper: PMC9099744
